Source: Rummagene, which extracts columns of genes from supplementary tables. Genes are given as human symbols even where the study used another organism, and not in the table's order.

Genes (733): OST4 TMEM250 IGFBP1 MRFAP1 C9 RPL6 B9D2 SERPIND1 H2BC4 AP5B1 FAU ZNF394 RPL12 ASB1 UBXN1 WDR4 RHOT2 AVEN BAG3 URB2 CD151 RPL24 TST LCN2 PARP1 RPS27 VASN SRPRB CFHR5 KLKB1 SURF2 CITED1 TRNAU1AP MRPS16 PES1 SNRPE LYRM4 F9 NOL7 DDT NDUFA11 URM1 H2AC11 SUPT5H FIS1 SYS1 MESD CYP2C8 UQCRH VCF2 HABP2 UQCRHL EMC9 SMIM12 SFXN5 ARSB PSMA6 SLCO2B1 HPR PPP1R35 RELN NDUFA6 MRPS21 YBX1 ETV2 CFAP68 H3C13 POMT1 PTPRC FASTKD4 SLC2A2 DPM3 CNPY2 MRPS26 EIF2B3 CD81 NCBP2AS2 SLC25A17 SLC1A2 TRIP6 CISD3 RPL23 EFHD2 TBXAS1 CTSA HEBP2 MRPL54 FMO3 COL4A1 RBM5 PPFIA3 ACP2 POP1 CYBB CHCHD5 RPL28 PRPF31 MRPL23 PSMG4 RASSF7 HIGD2A MAP2K6 ERICH5 KMO RPS12 NDUFS6 PTGR1 FKBP2 PPIA PSMG3 RPL35A SLC7A2 ALKBH2 CTU1 MSRA ACOT12 BOP1 NDUFB7 PPP6R1 RPL14 SLC39A1 NCKAP1L RPL36A LSM6 COX7B NDUFA1 RHOG PNMA6A MED7 RPLP2 CD99 MRPL12 CYP2D6 SLC19A1 MCOLN2 LSM1 PPFIA2 GPX4 ADH6 UGT2B15 AADAC GSTA1 TXN2 IGFBP4 CYP2B6 POP5 RPL36 H3C10 FCGR3A RORC CALR RWDD1 GEMIN7 ACSL5 IBA57 ATP5MG GSC ATP5MC2 RCC1 TMEM43 CPNE7 ACOT7 HNRNPA2B1 PECAM1 CNOT3 CPLX2 DEFA3 H4C4 SZT2 PBDC1 STX18 LIX1 MED11 EIF3G DDX51 ZNF613 OSGEP MICOS13 SIGIRR RRP12 LGALS8 HRH2 RPL18 COX5B MRPL28 SLC35B4 ADISSP C1orf122 TIMCC SNX17 CHCHD3 NDUFS5 HSD17B1 CYP2U1 TFR2 DOK3 SNRPD2 PARK7 KCNK9 LBP RPL32 PUSL1 HNF4A EDF1 SPATS2L C6orf163 RBM23 CFD CDC37 PEBP1 XRCC6 PSMD3 PQBP1 ESX1 ZNF335 LYRM2 PAF1 TSPAN9 PUF60 FARSA LTF PCBP2 MEGF8 TPGS1 SSR4 RPL27 ATOX1 PPCDC HDGFL2 UGT2B7 C8B RARRES2 MTARC1 NOPCHAP1 TMED3 SERPINF2 NAT1 OGFR SAA1 PSMB4 H3C1 RPS6 MAP1LC3B2 TMA7 MYL11 RPUSD2 HSCB SPR PHF19 AAMP MRPS33 MRPL14 ENDOG BBLN NQO2 MX1 RPL13 LCP1 HBA2 RBM14 RPL34 RBM45 PIH1D1 RPS24 ATP5F1D JMJD4 COL1A2 CARHSP1 CXXC1 CCDC124 DCN TESC COL2A1 HSD17B10 H2AC4 ARMCX6 FPR1 PDRG1 ALDH3A1 SEM1 LEAP2 CYP4F11 JAML GINS2 VCP COX19 GPER1 HSP90AA1 UQCRB WRAP53 OAS2 UFC1 RPL37 RPS13 TMEM141 REXO4 H2BC17 SCN5A TAF11 RPS7 MAPK13 MPC1 NACA C5 GFUS FGFBP3 CSKMT MBLAC1 SERPINA4 SLA DHX34 CD14 ELOF1 P3H3 DDX19A TMEM160 RPL13A NENF RPS17 RPL22L1 GAR1 ACAA1 PALM3 NSA2 SNRPD1 COX4I1 HJV C19orf25 PON1 LSM7 GJB1 TOMM7 GPS2 RPL10 RPL41 ASGR2 TGFBI SLC25A10 CRYGD RFXANK GNB1L AFM COMTD1 CCL5 RPS19BP1 RPS14 DSEL OLIG2 CHLSN UBA52 UQCR11 SLC38A4 CD8A HARS1 SPON2 TMEM14C MRPL57 CTSZ TACO1 ARMC6 RPL36AL JSRP1 CEACAM1 PIN1 ZMPSTE24 NDUFC1 BGN CASP4 RPGRIP1L PSMB7 PARL EIF4G1 DDX24 SLC38A10 NOP14 GUK1 MBOAT7 ZMAT2 SCLY ARPC5L MSANTD2 LLPH AAMDC CD93 SLC6A8 PRR13 BAG1 SELPLG H2AC25 SLC26A11 KLRG2 TDO2 HYAL3 DPYS RPL23A MRPL21 NUDT1 TLR4 RPS19 PELO NCF2 H1-3 S100A8 BOLA1 UTP3 H2BC11 MYDGF RNASET2 CKB RPS15 C1orf35 ODC1 POLA2 AMDHD2 XAF1 COX6B1 KRTCAP2 RPL38 FUOM TRADD IRF3 NUCLEOLIN RER1 PROC MIIP MRPS25 CHCHD1 RPL19 NAA20 RPP25L CYB561A3 HSPG2 RPL18A CFAP44 MIEN1 RPS18 R3HCC1 XTBD1 NDUFB1 TRIR NEDD8 MRPL52 FCGR3B NICOL1 STEAP1B NDUFA2 ATP6V0E2 CD2BP2 HMGN1 DPH3 FCMR DHRS4L2 SEC13 ZDHHC22 TPM1 C6orf52 RPS9 SCAND1 RPL7 PFDN5 MEX3A MYCBP SPARCL1 DGCR8 SERPINA6 GFER AEBP1 ANGPTL3 MOCS2 CFAP184 HERC2 NXT1 ZNG1B RPS29 APOL6 ACSM2A FCER1G C4BPB POTEF SSNA1 SLC38A12 LAMP1 AZGP1 ELOB RPLP0 ZDHHC18 CADM2 NDST2 TIMM17A ZNF207 BDH1 TRIM27 H2AC15 PCDH7 MTA2 UGT2B10 ISM1 SLC52A2 ARG1 EEF1D EMD PFDN6 NKPD1 HNRNPAB C8A PYCR3 EIF3K ARHGDIB H2AC21 THOC6 ABCC3 PRG4 HINT1 COL6A3 HOXD3 RHOV HINT2 ROMO1 H3C6 RPL39 UQCC4 TUBB2A RPL31 TAF10 UQCRQ CFHR1 RPS23 TBL2 RPL5 RPL8 SNRNP70 RPS5 H2AC6 CYP4F3 ATP5PF CCDC51 ICAM3 CNDP2 ATG101 HNRNPD COX14 SMPD2 PTAFR PDZD11 MEA1 FBL ATP5F1E FKBP4 SNRPD3 SLC9A1 ZNG1E GET4 IGFBP3 TMEM258 TSSC4 PROSER2 ARHGAP30 TFIP11 GCAT SRSF5 EEF1B2 F2 ENY2 AKR1C4 FAM32A HMGA1 APOL2 H2AC13 BANF1 PSMC5 C19orf81 SNF8 ORM2 CCDC12 BTF3 ABCB11 SPATA33 SRA1 TEX264 TRAPPC12 MRFAP1L1 RPL37A DNAJC10 COX7C KDELR1 UNKL WDR74 GAPDH PPP2R1A UBE2M CDK5 VPS33A INTS5 ATP5MJ EXOSC6 TARDBP CYB561D2 LSM4 NTHL1 CFL1 PCBP1 PIP5K1B RPS20 RCSD1 SLCO1B1 ZCWPW1 SLC16A10 BAD COL5A1 VWF RPL10A CRACR2B C2orf15 SLC25A6 H4C11 SNRPC SELENOK ATAD3A TRIM28 POLN CHCHD4 NAA10 ACSM2B PIGR MTFP1 RIDA NNMT LURAP1 PDAP1 POLR3B HOXA2 DNAJC2 PSMB6 VIPR1 SPOCK2 H2AJ CPS1 ADAMTS20 KXD1 HCLS1 SERPINE1 RNF25 JAGN1 UQCC2 ATP6V1E1 CUTA RPL30 RPL21 ABCB8 NR2C2AP BHMT2 GPX2 CC2D1B RPL7A TMX2 AKR1B10 SELENOM RPL22 CYP8B1 ZNF185 NDUFB3 OXNAD1 PSMD13 CLIC1 RPS11 UBL5 TWNK NAGA RPL27A EMC3 NGDN LYSET ABCA8 MFSD2A TSR3 RPL11 DPEP1 PPM1G RPS16 SNRPB ADH1C SERPINA10 TXNDC17 PHB2 CUL1 RPS28 RPS25 ADH1A RPL35 EIF4E2 LECT2 TTN RPS21 RPS27A TBCD MNDA BCL2L12 IFRD2 PTRHD1 TIMM50 SERTAD1 PARP14 MRPL11 UNCX BTK PIN4 DAPK3 CIAPIN1 SMDT1 CLTA MAMSTR UXT CD163 ABCA6 DDN S100A6 ZNG1A SEC61A1 SERPINA7 UQCC3 CUL3 TP53 TM4SF4 MCRS1 TMEM176A CHCHD7 ELP6 LAGE3 PLCB2 PM20D1 TNFRSF1B EMC10 RPL29
Column: 18_2022_4519_MOESM2_ESM.xlsx-Dataset_1_Enhanced-p-value_0_05
Caption: Supplementary file2 (XLSX 140 KB)

Genes (732): EXOSC6 LYRM4 RPL36 PHB2 S100A6 RPS15 C2orf15 NENF TACO1 SLC9A1 MRPL57 SERPINA6 PPCDC RPL7 SPARCL1 PRG4 NDUFA2 UQCR11 SRSF5 UGT2B7 NDUFB3 C19orf25 RPS17 AEBP1 MTARC1 WDR74 MBLAC1 TGFBI URM1 UQCRH RPS12 RORC SERPINA10 MRPS33 CDK5 TST RPLP2 RPL10A PIGR JAGN1 CC2D1B STX18 STEAP1B SLA CLTA PNMA6A CD81 RHOV TOMM7 TIMCC SYS1 RPS28 MFSD2A MSANTD2 RPL18A RPS19 SMIM12 MIEN1 ZNF185 RPL22L1 HNRNPD SNRPE CFHR5 AMDHD2 APOL2 NAT1 PEBP1 ROMO1 PDRG1 PARP1 YBX1 RPL41 PCDH7 SAA1 PCBP2 BTK CYB561D2 FAM32A COX6B1 FGFBP3 NDUFB1 HMGA1 RHOG ACAA1 SLC6A8 H3C2 CHLSN H2BC11 ZNF613 MTA2 TMEM258 SLC38A10 DDX19A MAMSTR EMC3 SNRNP70 ALDH3A1 H1-3 CD163 OST4 SPOCK2 H3C10 ABCA6 AAMDC ASGR2 PCBP1 RPL39 BAD AVEN FBL ENY2 FAU BGN C8B AFM PAF1 ZMAT2 PSMG3 S100A8 SPATA33 DAPK3 LSM1 CYP8B1 TFR2 GUK1 CASP4 TMEM43 RPS7 SNF8 NR2C2AP JMJD4 COX19 POLA2 HOXA2 NAA10 SZT2 MRPL28 TNFRSF1B ACP2 TSR3 MRPS26 COX14 UFC1 VIPR1 P3H3 GAR1 IRF3 NGDN ANGPTL3 CPNE7 UQCC3 RPL32 SNRPD1 UTP3 RBM5 RPL36AL ABCA8 NEDD8 RPL30 CHCHD5 RPS24 RARRES2 NCBP2AS2 ESX1 BANF1 AZGP1 LTF DDT RPS23 RPL28 RPS25 SERPINE1 RBM14 PSMB7 TMEM250 VCF2 FKBP2 CYP2U1 MRPS21 RPL23A BBLN RPL29 NOPCHAP1 KCNK9 SPATS2L CTU1 ARMC6 NACA COL1A2 SELENOK MED11 RPL23 MRFAP1 UQCRB SLCO1B1 H2AC25 PSMA6 EDF1 HEBP2 PSMB4 RELN SIGIRR PRPF31 MYL11 NQO2 UQCC4 PROC CNPY2 H2BC17 MAP1LC3B2 TRAPPC12 RPL35 SEC61A1 ACOT12 RPL13 PSMD3 ATP5F1D SLC39A1 PIP5K1B SCLY PPIA SELENOM RPL21 CUTA SLC38A4 FCGR3A RPS27A PQBP1 CDC37 SMDT1 PIN1 LEAP2 TXN2 TBL2 IGFBP4 EIF4E2 MRPL12 RPL11 CFAP184 MEA1 ARMCX6 MRPL52 SFXN5 CADM2 NCF2 CD8A CD93 PIN4 UBL5 RPS20 C19orf81 EIF2B3 HSPG2 CHCHD4 ATP6V1E1 CYP2C8 TRADD DHRS4L2 H3C1 C6orf52 HPR TAF10 HNF4A ACSM2B RPLP0 DPM3 JSRP1 SNRPD3 NAA20 FCER1G POP5 PROSER2 GPX4 GPS2 CYP4F3 RCC1 RPL35A DPYS GET4 HSD17B10 SPR F2 NDUFA6 CXXC1 TMX2 CSKMT CD14 ZDHHC18 RPGRIP1L VPS33A HABP2 ELP6 PTGR1 ADH6 H2AC13 SNX17 TFIP11 SUPT5H GPX2 MEGF8 ACSM2A ZMPSTE24 LYSET GSTA1 EMD LSM7 BHMT2 POP1 JAML HSD17B1 CUL3 XRCC6 B9D2 NUDT1 LBP SNRPB RHOT2 ALKBH2 GEMIN7 HERC2 DNAJC2 XAF1 CTSZ ORM2 HARS1 TPGS1 CYP2B6 IGFBP1 RPL14 GJB1 RPL34 FIS1 NDUFS5 SURF2 MOCS2 CFD SLC19A1 UNCX H2AC4 RPL5 PPP2R1A HNRNPA2B1 MESD ATG101 MRPL54 UBXN1 PPM1G PIH1D1 GPER1 SLC35B4 GFER AP5B1 TP53 ELOF1 H2AC6 PECAM1 H2AC21 NUCLEOLIN C1orf122 TRIP6 CPS1 THOC6 COMTD1 BDH1 GINS2 NAGA TAF11 LCP1 RER1 COL6A3 CD2BP2 SLC16A10 RIDA H2AJ EFHD2 VWF PPFIA3 CITED1 RPS5 RBM45 LAGE3 MBOAT7 MYCBP DDN ATOX1 EIF3K MRPS25 ZCWPW1 NDUFA1 RRP12 RPL19 SERPIND1 CCDC51 RPL31 RPS19BP1 POLR3B RPS6 ATP5F1E LSM4 CFHR1 SPON2 MRPS16 ADH1C PARK7 HSCB BAG1 PFDN6 ARSB AKR1C4 RPL27A COL2A1 KLKB1 AADAC MICOS13 ADISSP EEF1B2 SERPINA4 H3C6 IFRD2 DEFA3 SERTAD1 ADAMTS20 MYDGF NXT1 COL4A1 CRYGD PRR13 MSRA SRPRB ZNF335 CFL1 KDELR1 PFDN5 PSMC5 RPS18 VASN RPL6 DPEP1 RPL7A PYCR3 ATP5MC2 TSSC4 SLC25A17 NICOL1 RFXANK ABCB11 LCN2 RPL18 DHX34 OAS2 MAPK13 HOXD3 BOLA1 LGALS8 ZNF207 COX4I1 CUL1 NDST2 TMEM141 UQCRQ LSM6 H3C13 CHCHD7 EEF1D FASTKD4 RPL22 RPL8 ACSL5 TMEM14C SSNA1 RPL36A PSMG4 F9 C8A TEX264 ATAD3A HMGN1 HINT1 CARHSP1 ERICH5 ZNG1E CD151 PES1 C5 RPL12 GAPDH HRH2 PPP1R35 FKBP4 WDR4 TMEM160 PTPRC AKR1B10 BTF3 CYB561A3 DDX24 FPR1 ODC1 ELOB SEC13 SERPINF2 IGFBP3 TBXAS1 LIX1 RPL37 ISM1 CISD3 SCAND1 TIMM50 TARDBP ARHGDIB CD99 MX1 HYAL3 SLC1A2 CKB H2AC11 DPH3 SLC2A2 CTSA PSMB6 RASSF7 POMT1 RPL10 TBCD SSR4 PALM3 RPS21 RPS9 RPS13 ZNG1B ATP5MJ H4C11 TRIM27 MEX3A PUSL1 SNRPD2 CALR NCKAP1L TRNAU1AP MNDA TXNDC17 ICAM3 OXNAD1 NDUFC1 TLR4 DSEL PLCB2 LURAP1 SLC7A2 R3HCC1 CRACR2B SEM1 CFAP44 C9 SMPD2 DOK3 PM20D1 TRIR C4BPB LYRM2 MCOLN2 NKPD1 SNRPC URB2 SLC25A6 KLRG2 ZNF394 FUOM EMC10 H4C4 CCDC12 TMA7 NDUFB7 ATP5MG PON1 OGFR ETV2 CEACAM1 TSPAN9 FCGR3B TESC MRFAP1L1 TMEM176A C6orf163 RPL24 ZDHHC22 RPL27 RNASET2 RPS29 H2AC15 HNRNPAB UQCC2 RPP25L MED7 PPP6R1 PDAP1 LECT2 RPS16 RPS14 MIIP KMO HINT2 REXO4 GCAT GSC TUBB2A XTBD1 GFUS SLC25A10 RCSD1 SLCO2B1 ASB1 LLPH PTRHD1 TDO2 NSA2 TWNK OSGEP UBA52 PHF19 IBA57 PBDC1 PPFIA2 KRTCAP2 RNF25 COL5A1 RWDD1 COX5B GNB1L RBM23 POTEF MCRS1 SLC26A11 NDUFS6 ENDOG ADH1A CPLX2 DCN VCP MRPL21 MRPL11 CYP4F11 FMO3 CCDC124 MTFP1 CCL5 UQCRHL NOP14 PARP14 WRAP53 NTHL1 DNAJC10 CHCHD1 MPC1 ZNG1A HSP90AA1 PSMD13 RPL38 CFAP68 TPM1 HJV HBA2 ACOT7 INTS5 CIAPIN1 APOL6 POLN RPS27 CNOT3 BAG3 BCL2L12 PARL FARSA MAP2K6 PELO LAMP1 ARG1 ARPC5L TTN ARHGAP30 KXD1 UXT TMED3 TRIM28 HDGFL2 MRPL14 UNKL AAMP SERPINA7 CNDP2 SELPLG SLC52A2 CYP2D6 ABCB8 RPL37A NOL7 HIGD2A ATP5PF DGCR8 ABCC3 EMC9 HCLS1 RPL13A SLC38A12 TIMM17A BOP1 CHCHD3 OLIG2 ATP6V0E2 NDUFA11 CYBB COX7C EIF3G NNMT UBE2M FCMR RPUSD2 DDX51 UGT2B10 SRA1 SCN5A COX7B CLIC1 RPS11 PDZD11 C1orf35 PTAFR EIF4G1 UGT2B15 PUF60 TM4SF4
Column: 18_2022_4519_MOESM2_ESM.xlsx-Dataset_1_Enhanced-Unnamed_2
Caption: Supplementary file2 (XLSX 140 KB)

Genes (657): ZNF280C SOX6 CMYA5 TNKS GBE1 CNN2 LRPPRC PPP1R16B BST2 ELSPBP1 PRKAB2 MED13L GATA5 TMEM117 ACOX2 NCALD GAB3 TCP11L2 FGD6 CAND2 PRTN3 REV3L ERCC4 CLDN15 SCAPER ADAMTSL1 FRMPD3 TMEM154 ULBP1 ESCO1 SYNGAP1 PPP2R2C SPAST GPM6A ARRDC3 CFAP77 GRAMD4 FGF13 ZBED3 ZBTB41 FEV LYRM9 HIPK3 PDE10A AMHR2 GLCCI1 FNDC3A RCBTB1 PRR11 VAV1 RAPGEF5 MAP3K2 NKX2-1 WASF3 IKZF5 IL1RAP HSPB6 CBFA2T3 KIF21B CAMK1D MIB1 KIF21A UBASH3B AGO4 TET1 GNG2 PROSER3 IL6R SYNGR3 LOX RAB40A TMEM135 FABP3 INHA MAPK4 EFHC1 PDE1A NEBL RYBP SGPP1 FOXL1 MN1 NMNAT2 CDH12 C8orf58 ATAD2 ST3GAL6 PGAP6 RRM2B ST3GAL1 PRUNE2 CARF CHD6 PAQR9 LIN54 UBXN7 MAP3K21 ATP6V1E2 CERKL PELI2 STAG2 KNL1 SRGAP2B GREB1 AP1G2 SMAD9 ARHGAP28 SLC25A45 GPC5 CFAP54 PGGHG VASH2 EXOC5 ADCY5 ZC3H6 NLGN1 CDK14 C1RL MARS1 MMD2 SP1 KLHL29 TSHZ2 SLC4A3 ADGRL3 ARPC1B XCL1 PARD6B TMEM54 FBXL13 STX1B DCAF16 YPEL2 ZNF462 ZMYND15 MATN3 SCARA3 UBE2H BTG2 TMOD2 LTN1 EGF CD79B PDK1 ATP1A3 DEGS2 FGF19 SVIL SKIL PIP4P2 SRCIN1 ZBED8 RFC1 ENPP3 VANGL2 XRRA1 NR1D2 CASQ1 LBH CFAP52 NOD1 SEC23A LTBP1 SPIN3 LATS2 CLCF1 SYT1 EFCAB13 CSRNP3 SP4 ANKRD33B EDEM3 ARHGAP33 CLCN2 MBTD1 KLHDC2 VPS54 ITGA6 TBKBP1 SAMD9 IP6K3 IPMK HNF4G ITGB1 PTP4A1 RECQL RASSF4 PHTF2 DENND1C BCLAF3 XPR1 MXD1 CRB1 SYN1 ERI2 SHISA3 OPN3 CNOT6L PTCHD4 LIN28B DNAI7 MOSMO FAM167A TMEM178B EDA2R RFX3 SETD5 STAT4 CTDSP2 NHSL2 DOC2A TDRP FAM171B QSER1 DMBX1 FGF21 NRCAM POC1B PIK3CB GAS2L3 CTIF PABPC4L TRAK1 ENPP4 TINAGL1 CEP126 IGF2BP3 TMEM145 PPTC7 SOCS7 RAB33B DCP1A BDKRB1 RNF169 CFAP418 MIGA1 CLTRN TMEM266 FIGNL2 DBT ADGRL1 HSPA13 TEX15 CIMAP1C PPFIBP1 TAB3 MFAP3 BCL9L SYT12 SPIN4 POLI DRAXIN CPNE9 HIVEP1 BRD10 GPBP1L1 ZBTB26 TRHDE CCDC148 UBE2QL1 GNAZ BHLHE40 SPEF2 RASGRP3 RNF44 STC1 CBL PCDH18 ZSWIM4 RAP2C TAF4B PHACTR1 LMLN FNIP1 OSTN RGS16 AFG2A IL34 MYOM1 RBM43 DOK7 AK9 EIF3A KHDC1 SLC25A29 ELK3 MYO1D CFAP221 LCA5 ERAP2 MICB RNF11 SLC25A36 NEK7 UBE2Q2 TMED7 KIF26B MAP3K9 CXCL16 ENPP5 ATP8A1 BEST1 TMEM267 RASGRF2 PCSK4 GRIP1 PLD5 RAB11FIP2 CDKL2 ZNF329 ZNF853 ZEB1 USH1G SDE2 PREX1 DSC2 RHCE RAB2B NELL1 SACK1B RTN2 MRAS DEPDC4 PSD3 RAB8B JMY HMMR TRIM23 YPEL1 RASGEF1C TMEM229B MLLT11 NUBPL MYLK3 GARRE1 JRKL QTMAN PELI1 TMCC2 SEPTIN4 FOXN2 FGF23 ERFL TTLL7 ANKRA2 PHACTR4 PAPSS1 SKIDA1 LANCL1 TMEM198 ARPIN CXXC4 CYB5R5 AHCYL2 HMG20A NHLH2 DTX3L HOXB3 SLC4A7 GAB2 ERO1B SHKBP1 OSBPL8 LRGUK PLK3 TRMT11 ZNF674 LOC728743 ZNF704 SSMEM1 B3GNT8 MOB1B FRYL RYR2 PDE6G AKAP6 REPS2 DNAI4 PKN2 DBF4B TDRD12 GULP1 HDAC9 MYPN PRKAA1 MYC S100PBP SLF1 LGR6 GFPT1 SPAG17 HAP1 OLFML2A WDR31 SNRNP48 SAMTOR ANK2 ID4 ZDBF2 POU6F2 PROS1 SLITRK5 GRPEL2 TOGARAM1 KCNN3 AKT3 PTPN11 RAB6D NAALAD2 SLC44A2 APOLD1 ZFP36L1 C3orf18 PRKACB CEP120 HOMER1 RGS7 THAP5 ZKSCAN8 TMEM209 HPCAL4 DCLK1 SBK1 OXR1 BACH2 RAD17 GHR SYT9 KCNJ4 SYNPO NRBP2 LRRC40 ARHGAP35 ARHGAP44 STOX1 ENDOU ATG9B IQCH LCORL PHF21B SH2B3 IFT70A SPSB4 AKAP3 PTGES3L NOVA2 CCNG2 NBPF9 TTC21B CASP8AP2 NIPAL1 ROPN1L SSH1 ZFP37 KANSL1 TBC1D12 LMF1 ZNF385C BICRAL MPPED2 LMO7 PHLDB2 FAM76B YPEL5 RIMBP2 NCOA7 PLD2 DUSP10 CCNT1 CDC14A CEP97 CTBS HS3ST3B1 UMAD1 STARD4 VSTM2B KIT HOOK3 CHM ELMO1 ZBTB38 CCPG1 MBNL2 MORN4 KLF9 RAB30 RHPN1 SHANK1 MORC3 NR5A2 SPATA18 PDGFB USP44 TRABD2B EEIG2 DDX6 DIAPH3 ARHGEF9 PJA2 MATCAP1 BCL2 ZC3H12B ASXL2 SMG6 ZNF385B CLMP ZNF521 ATP6V1A CDYL2 TEAD1 SALL4 SASS6 SESN1 RPS6KA6 ARHGEF12 GDF5 HELZ2 SNED1 KITLG NRXN2 ZNF365 BTBD3 ZXDB FAM163B C18orf54 PHF7 NBPF10 NBPF15 ZNF25 PADI2 SCN2B C5AR1 TM6SF1 ZNF362 RUNX2 THRB RBM24 THAP9 RBPJ RFFL PMAIP1 TMEM263 IPO7 PLEKHA2 SNX30 HSD17B11 FBXO27 MAP3K1 JMJD1C ZNF292 ZSCAN30 GCNT2 ZBTB34 PIKFYVE TRAF3 LAMC2 TRPC3 PTPN14 S100Z ZBTB11 SLC60A1 GTF3C3 UFL1 TMEM79 KLF7 CYGB UBL3 SNCAIP FAM13C AEBP2 LIF WDFY1 NRIP1 MAPK10 TMEM169 ALDH1L2 C2CD5 ABCB7 DIP2C PLAG1 RGMB LHX9 RAD21 CSGALNACT1 ZNF892 PUS10 PLCL1 ATOSA KLHL24 MEX3C CLIC4 CASD1 DPY19L4 ALDH1A3 LACC1 WDR17 TMEM182 NUAK1 LRRC75A EDIL3 BCAS1 WDTC1 TAFA3 LDLRAD4 FMNL1 NFAT5 PEX1 WIPF1 KRTAP21-2 NYAP1 KAT6B SMIM43 GPR176 ATRX AMH KHNYN WWP1 GNG12 GNG4 NTNG2 ARL13B CHD2 XYLT1 TEAD3 IKZF2 LHFPL2 STBD1 PLCE1 TRPC1 EPOR CRYBG3 PPM1H DCLK2 CFAP97 FOXF1 SH3YL1 ACAP2 CYP2S1 FZD6 MROH6 TBC1D8B ULK2 PKD1 CFAP263 FAM107B ASPH MSH3 HACE1 SPIN1 PLEKHM3 CFAP299 TNNI1 TPPP NKX1-2 NGFR ZMYM6 UNC5A
Column: 18_2022_4519_MOESM2_ESM.xlsx-Dataset_2_Enhanced-p-value_0_05
Caption: Supplementary file2 (XLSX 140 KB)

Genes (657): NKX2-1 IKZF2 GNG4 PLEKHM3 RFFL PLCL1 XYLT1 ZNF365 NEK7 STBD1 ARHGAP35 LRPPRC NR1D2 CLDN15 MATCAP1 MYO1D KCNN3 LTN1 NTNG2 SAMD9 YPEL2 AHCYL2 ADGRL3 HSPB6 STX1B CFAP221 TNNI1 NCALD ATP6V1A MAPK4 JMJD1C RAD17 FAM163B ESCO1 IGF2BP3 CHD6 NEBL HSD17B11 NRBP2 CFAP54 NIPAL1 MORN4 IL6R ARHGAP28 PAPSS1 DCAF16 ATAD2 TAB3 IPMK SH2B3 UBL3 FGF23 RASGRP3 MED13L RYR2 BTG2 RFLNA UBASH3B HOMER1 BCLAF3 TBC1D12 TAFA3 BEST1 PREX1 DBF4B RIMBP2 ATP8A1 BST2 PTCHD4 PRUNE2 NBPF9 KANSL1 INHA NELL1 C1RL FRYL WWP1 CFAP263 TEX15 GATA5 PUS10 CDC14A UBE2QL1 IPO7 KHDC1 CEP126 MT-ND5 DNAI4 DEPDC4 MEX3C LTBP1 FBXO27 PHACTR4 ATP1A3 PTPN11 SPAG17 CCNT1 C3orf18 GBE1 RAB11FIP2 RNF169 ZC3H6 BCAS1 ATOSA LCORL MAP3K1 SYNPO ENDOU AFG2A PLK3 SNX30 CSRNP3 FGD6 ZNF25 RBPJ PRKAB2 ZEB1 FGF19 RAB8B MAPK10 TMEM79 STAT4 KLF9 GRPEL2 DOC2A HPCAL4 LDLRAD4 TOGARAM1 MIB1 MOB1B PPTC7 DIP2C ENPP5 CCPG1 PTGES3L ROPN1L KLHDC2 DIAPH3 GARRE1 RPS6KA6 ULK2 C2CD5 IL34 LAMC2 PPP2R2C ERAP2 SLC25A29 TMOD2 TMEM169 OLFML2A EDA2R ZDBF2 NKX1-2 SP4 SLC25A45 ZNF385B GAS2L3 IQCH LYRM9 UNC5A RAB33B SBK1 LIF SKIDA1 MSH3 OSBPL8 AP1G2 SLC60A1 PHF7 PKN2 VPS54 MAP3K9 NBPF15 ZBTB41 HAP1 TSHZ2 NR5A2 MXD1 THRB AMH IP6K3 TRAF3 PHLDB2 SPSB4 GNG2 TMEM263 ENPP3 SYNGAP1 PLD2 RAD21 RASSF4 XPR1 MROH6 SP1 ATG9B RAB30 HS3ST3B1 TAF4B RASGRF2 SLC44A2 MYLK3 SETD5 RNF44 REPS2 BICRAL PABPC4L PCSK4 DRAXIN DPY19L4 GPR176 GNAZ GAB3 ACOX2 HACE1 RGMB NUAK1 TRPC3 CBL PHTF2 LMO7 ARRDC3 RBM24 ZNF280C ZXDB IKZF5 KIF26B TMEM154 ARHGAP33 ZFP36L1 DSC2 CLTRN ATRX XRRA1 NHLH2 TMEM267 JMY DUSP10 FMNL1 FOXN2 RAPGEF5 MOSMO TEAD1 ZBTB26 DCLK1 PPP1R16B ZNF329 BDKRB1 XCL1 C18orf54 NRXN2 TRHDE ZNF362 HNF4G CEP97 PDGFB PRKACB PDE6G HSPA13 ADCY5 TBKBP1 MMD2 LATS2 LMF1 ERO1B EPOR CPNE9 EXOC5 SACK1B SPIN4 FGF13 AKT3 TTC21B ANKRD33B FGF21 CERKL TDRD12 KIT LRRC40 POU6F2 SGPP1 ZBED3 ULBP1 ZKSCAN8 LHX9 SHANK1 TRAK1 QTMAN SPIN1 YPEL1 CLMP PIK3CB DNAI7 RHPN1 PROS1 ANKRA2 MYOM1 BTBD3 MT-CO2 HOOK3 MFAP3 NBPF10 CASP8AP2 TMEM182 PMAIP1 CFAP299 SVIL PGGHG VAV1 SPAST CIMAP1C THAP5 EFCAB13 ALDH1A3 ZNF385C DDX6 SYT9 SPEF2 SMIM43 SYNGR3 TMED7 PEX1 CMYA5 CLIC4 MN1 NRCAM RGS16 WDFY1 EDEM3 NMNAT2 NCOA7 CYB5R5 CASQ1 PROSER3 ZMYND15 C8orf58 SNCAIP SCARA3 CNOT6L KNL1 ZBED8 SKIL RAP2C STC1 CEP120 SCN2B FIGNL2 FRMPD3 SHKBP1 RUNX2 ZNF704 PKD1 RFX3 ASPH KITLG PIKFYVE CLCF1 SLITRK5 GREB1 TPPP HIPK3 JRKL TTLL7 PPFIBP1 FNIP1 PAQR9 PELI2 PLD5 KIF21A ARHGAP44 APOLD1 CTBS FZD6 OSTN KHNYN MICB LBH CNN2 ELMO1 ATP6V1E2 STAG2 S100PBP WASF3 ERI2 PTPN14 GRAMD4 KAT6B SESN1 CAMK1D THAP9 PELI1 DMBX1 TMEM266 PGAP6 TMEM135 ZBTB38 TMEM54 SMG6 ARPC1B ST3GAL1 PHACTR1 FBXL13 AKAP3 KIF21B SASS6 CFAP77 LIN28B RASGEF1C RNF11 CARF LACC1 DCP1A ST3GAL6 MT-CO1 POLI ADAMTSL1 ELK3 SYN1 RTN2 SLC4A3 LRRC75A SEC23A AEBP2 RFC1 PADI2 EGF GCNT2 MAP3K2 DOK7 UFL1 CSGALNACT1 BCL2 ANK2 DCLK2 DTX3L SMAD9 LCA5 KLF7 NHSL2 PPM1H MAP3K21 RCBTB1 CHD2 ZNF853 AMHR2 SCAPER ZMYM6 MLLT11 DBT PJA2 GLCCI1 LOX UBE2Q2 AKAP6 MPPED2 ITGB1 EDIL3 HELZ2 USH1G RHCE FABP3 ARHGEF12 GTF3C3 ZNF292 VSTM2B CTIF ACAP2 PLCE1 RECQL BHLHE40 ZNF462 NAALAD2 WDR17 SOCS7 GRIP1 DEGS2 QSER1 CRYBG3 SALL4 RAB2B LMLN TMEM145 TBC1D8B BCL9L UBXN7 ZBTB34 FAM167A PDK1 HOXB3 TDRP TRABD2B EIF3A ZFP37 CYGB WDTC1 CTDSP2 GDF5 SH3YL1 FAM76B FAM13C GPM6A NGFR WIPF1 CAND2 TEAD3 PSD3 SRGAP2B PRTN3 WDR31 MYC CFAP97 CDYL2 FOXF1 SYT1 POC1B CBFA2T3 TM6SF1 NOVA2 PRR11 MYPN NFAT5 FOXL1 ID4 CDK14 ABCB7 TET1 SLF1 ZNF674 ERCC4 SNRNP48 ADGRL1 LANCL1 VASH2 RGS7 MBTD1 MATN3 RYBP OXR1 TMEM229B LGR6 TNKS PHF21B ARL13B RAB6D CLCN2 SYT12 SDE2 GHR ALDH1L2 IFT70A LIN54 SSH1 GAB2 PRKAA1 CCNG2 TINAGL1 BACH2 CDH12 C5AR1 VANGL2 CCDC148 CFAP418 FAM171B SLC4A7 CD79B TMEM198 REV3L HMG20A HIVEP1 CYP2S1 PDE10A HMMR NYAP1 MIGA1 ZNF521 YPEL5 KLHL24 NLGN1 SPIN3 TMEM209 LHFPL2 USP44 HDAC9 SPATA18 SHISA3 LRGUK GPBP1L1 NUBPL EFHC1 SSMEM1 TMEM117 MBNL2 UBE2H NRIP1 KRTAP21-2 ZBTB11 TMEM178B RBM43 SRCIN1 SOX6 ITGA6 S100Z ASXL2 CASD1 GULP1 ZC3H12B IL1RAP ARHGEF9 FAM107B RRM2B KCNJ4 SAMTOR PRRC2B MORC3 ELSPBP1 CRB1 STARD4 PLAG1 TMCC2 GNG12 DENND1C CXXC4 PLEKHA2 CFAP52 BRD10 TRIM23 STOX1 TRPC1 SLC25A36 OPN3 MT-ND4L CHM PIP4P2 TRMT11 EEIG2 CDKL2 PDE1A MRAS FEV PARD6B PCDH18 SNED1 RAB40A CXCL16 UMAD1 GPC5 GFPT1 B3GNT8 ZSCAN30 ZSWIM4 NOD1 KLHL29 ENPP4 FNDC3A TCP11L2 ARPIN AK9 PTP4A1
Column: 18_2022_4519_MOESM2_ESM.xlsx-Dataset_2_Enhanced-Unnamed_2
Caption: Supplementary file2 (XLSX 140 KB)

Paper: PMC9392717
